Paper: PMC10720244 (part 2 of 2)
Gene lists read by software from the paper's tables and supplementary files (Rummagene). Names were converted to human gene symbols, whatever the organism studied; row order is not kept.

Column: 12935_2023_3149_MOESM1_ESM.xlsx-Table_S9-Unnamed_10
Caption: 535 LUAD tumorous tissues. External validation datasets were obtained from GEO database (https://www.ncbi.nlm.nih.gov/geo/), including GSE5008**1**  Additional file 1: Supplemental tables
Genes (23): ITGA9, MICAL3, PDE6C, CDK5, DAZAP2, ATP5F1A, EIF4A1, CEBPA, MARCO, GPSM3, HVCN1, BCL2L1, DAXX, PORCN, ESCO2, OSBPL1A, KLRC1, FFAR2, KRT86, CD8A, OGT, IL17RC, CD47

Column: 12935_2023_3149_MOESM1_ESM.xlsx-Table_S9-Unnamed_11
Caption: 535 LUAD tumorous tissues. External validation datasets were obtained from GEO database (https://www.ncbi.nlm.nih.gov/geo/), including GSE5008**1**  Additional file 1: Supplemental tables
Genes (23): CETN3, ADA2, MLST8, PKD2L2, IL18BP, FPR1, CAPZA1, MMP12, CTBS, MAK, SPIB, C1QB, IL17RE, PDE4B, IL10RB, ETS1, FUT4, PDIA4, PSMC4, RUBCN, RNASE3, DGKH, CD48

Column: 12935_2023_3149_MOESM1_ESM.xlsx-Table_S9-Unnamed_12
Caption: 535 LUAD tumorous tissues. External validation datasets were obtained from GEO database (https://www.ncbi.nlm.nih.gov/geo/), including GSE5008**1**  Additional file 1: Supplemental tables
Genes (22): SERTAD2, CD52, EXO1, ICAM2, IL4R, CXCR1, LILRA5, DLL4, PHLDA1, FPR2, IL23A, UPP1, ELMOD3, GPR65, CLEC10A, MNDA, S100A4, KLRF1, SNURF, HLA-DOB, CSE1L, NCF1

Column: 12935_2023_3149_MOESM1_ESM.xlsx-Table_S9-Unnamed_13
Caption: 535 LUAD tumorous tissues. External validation datasets were obtained from GEO database (https://www.ncbi.nlm.nih.gov/geo/), including GSE5008**1**  Additional file 1: Supplemental tables
Genes (21): FRAT2, RDX, DPYD, MRC1, CD53, SPCS3, SIRPA, ITGAL, IL21R, ENTPD5, GEMIN6, EXOC6, CLEC4A, PLA2G4A, IL32, LGALS1, SIGLEC8, IL5RA, STEAP4, HIVEP2, ILDR1

Column: 12935_2023_3149_MOESM1_ESM.xlsx-Table_S9-Unnamed_14
Caption: 535 LUAD tumorous tissues. External validation datasets were obtained from GEO database (https://www.ncbi.nlm.nih.gov/geo/), including GSE5008**1**  Additional file 1: Supplemental tables
Genes (23): ITGAM, SLC6A4, IARS1, GNLY, TMED2, P2RY10, MGAM, P2RY14, GPR27, PNOC, LAMP2, CCNA1, CSF1R, MAPK7, KIR2DS1, MS4A6A, ERBB3, MARCKSL1, RRAGD, CD59, RAB27B, LONRF3, METTL21A

Column: 12935_2023_3149_MOESM1_ESM.xlsx-Table_S9-Unnamed_15
Caption: 535 LUAD tumorous tissues. External validation datasets were obtained from GEO database (https://www.ncbi.nlm.nih.gov/geo/), including GSE5008**1**  Additional file 1: Supplemental tables
Genes (23): ITK, PTGS2, CD6, SH2D6, DACH1, BTNL8, KLHL7, FCRL2, GPT2, KIR2DS2, ENG, TACSTD2, MBP, CEACAM8, F11R, RBMS3, TOGARAM2, PELO, SP100, C5AR2, CTSS, PARVG, LILRB5

Column: 12935_2023_3149_MOESM1_ESM.xlsx-Table_S9-Unnamed_16
Caption: 535 LUAD tumorous tissues. External validation datasets were obtained from GEO database (https://www.ncbi.nlm.nih.gov/geo/), including GSE5008**1**  Additional file 1: Supplemental tables
Genes (22): GZMA, TXNIP, TNIP2, CLIC2, KIR2DS5, KLRG1, MMP15, KIF11, PLEK, DAPK2, INPP5F, BACH2, RNF125, KRT80, FCAR, NOS2, CXCR2, RNASE2, CD68, PSAP, EGR3, SYNM

Column: 12935_2023_3149_MOESM1_ESM.xlsx-Table_S9-Unnamed_17
Caption: 535 LUAD tumorous tissues. External validation datasets were obtained from GEO database (https://www.ncbi.nlm.nih.gov/geo/), including GSE5008**1**  Additional file 1: Supplemental tables
Genes (22): COX7A2L, STAP1, PRSS23, ABCA1, KNTC1, LAMC1, TMPRSS3, DPP4, CD7, SRA1, CYRIA, RAB38, IGF1, PTGER2, MS4A2, CR2, PNPLA6, ADGRE3, TNFRSF10C, PILRA, GZMH, HSPA4

Column: 12935_2023_3149_MOESM1_ESM.xlsx-Table_S9-Unnamed_18
Caption: 535 LUAD tumorous tissues. External validation datasets were obtained from GEO database (https://www.ncbi.nlm.nih.gov/geo/), including GSE5008**1**  Additional file 1: Supplemental tables
Genes (19): FASLG, LCORL, CREB3L4, PTGES2, CD96, GATA3, PTGIR, GZMK, BASP1, ABCB1, NUF2, TMBIM6, HSPB6, TNFRSF6B, LRRC32, TCL1A, TAGAP, ITGA2B, PLAU

Column: 12935_2023_3149_MOESM1_ESM.xlsx-Table_S9-Unnamed_19
Caption: 535 LUAD tumorous tissues. External validation datasets were obtained from GEO database (https://www.ncbi.nlm.nih.gov/geo/), including GSE5008**1**  Additional file 1: Supplemental tables
Genes (19): ZCCHC2, ADAMTS12, ST8SIA4, GABARAP, BIRC5, IGSF6, TREM1, ISM2, CSF3R, CFHR3, S100A8, LMNB1, PRC1, CSF1, PQBP1, AKNA, FCGR1A, IL2RB, MC5R

Column: 12935_2023_3149_MOESM1_ESM.xlsx-Table_S9-Unnamed_20
Caption: 535 LUAD tumorous tissues. External validation datasets were obtained from GEO database (https://www.ncbi.nlm.nih.gov/geo/), including GSE5008**1**  Additional file 1: Supplemental tables
Genes (17): FN1, ITIH2, CHRM3, MICA, CDC25C, STAB1, LCK, HK3, SLC18A2, TREML1, ANK1, ARHGAP25, TEX264, GPX1, CSNK2A2, PSAT1, S100A9

Column: 12935_2023_3149_MOESM1_ESM.xlsx-Table_S9-Unnamed_21
Caption: 535 LUAD tumorous tissues. External validation datasets were obtained from GEO database (https://www.ncbi.nlm.nih.gov/geo/), including GSE5008**1**  Additional file 1: Supplemental tables
Genes (16): CLEC7A, CCL21, ANKRD22, KRT23, NCAM1, MPL, CSTA, RHOA, FSTL1, KDM4C, IKZF1, AMPD2, RGS1, MPZL1, VNN1, CDC7

Column: 12935_2023_3149_MOESM1_ESM.xlsx-Table_S9-Unnamed_22
Caption: 535 LUAD tumorous tissues. External validation datasets were obtained from GEO database (https://www.ncbi.nlm.nih.gov/geo/), including GSE5008**1**  Additional file 1: Supplemental tables
Genes (15): SLC25A37, CD27, CLTB, CENPF, FABP1, NCR2, RTKN2, PROK2, FUCA1, NKG7, CSTB, COL23A1, KIR2DS4, B3GALT2, FES

Column: 12935_2023_3149_MOESM1_ESM.xlsx-Table_S9-Unnamed_23
Caption: 535 LUAD tumorous tissues. External validation datasets were obtained from GEO database (https://www.ncbi.nlm.nih.gov/geo/), including GSE5008**1**  Additional file 1: Supplemental tables
Genes (15): FABP5, TNFSF14, SAMSN1, CTPS1, GBP3, NPL, COL4A4, RALB, CD38, NRP1, C1orf162, KIRREL3, CXCR6, CAMTA1, PIK3IP1

Column: 12935_2023_3149_MOESM1_ESM.xlsx-Table_S9-Unnamed_24
Caption: 535 LUAD tumorous tissues. External validation datasets were obtained from GEO database (https://www.ncbi.nlm.nih.gov/geo/), including GSE5008**1**  Additional file 1: Supplemental tables
Genes (14): COL5A3, TREML4, SDCBP, RETNLB, CLEC17A, FZD2, DHFR, GLS2, PTRH2, CTSD, SELL, CCR9, PDCD1LG2, FADD

Column: 12935_2023_3149_MOESM1_ESM.xlsx-Table_S9-Unnamed_25
Caption: 535 LUAD tumorous tissues. External validation datasets were obtained from GEO database (https://www.ncbi.nlm.nih.gov/geo/), including GSE5008**1**  Additional file 1: Supplemental tables
Genes (14): DAB1, CD40, GASK1B, NFATC2IP, VNN2, PDCD6, MFAP3L, RNF141, GRB2, EVI5, TIMM13, FST, CLEC9A, TRAT1

Column: 12935_2023_3149_MOESM1_ESM.xlsx-Table_S9-Unnamed_26
Caption: 535 LUAD tumorous tissues. External validation datasets were obtained from GEO database (https://www.ncbi.nlm.nih.gov/geo/), including GSE5008**1**  Additional file 1: Supplemental tables
Genes (12): GATA2, SEC14L1, PRDX1, HNMT, ZAP70, PTGDR2, MINPP1, LST1, GSTA4, XPO6, DLEU7, MICB

Column: 12935_2023_3149_MOESM1_ESM.xlsx-Table_S9-Unnamed_27
Caption: 535 LUAD tumorous tissues. External validation datasets were obtained from GEO database (https://www.ncbi.nlm.nih.gov/geo/), including GSE5008**1**  Additional file 1: Supplemental tables
Genes (11): DOC2B, BCL2, GMPR, KIR2DL1, RPS24, IFT80, RAE1, CLEC4C, HELLS, SLC15A3, MSRB1

Column: 12935_2023_3149_MOESM1_ESM.xlsx-Table_S9-Unnamed_28
Caption: 535 LUAD tumorous tissues. External validation datasets were obtained from GEO database (https://www.ncbi.nlm.nih.gov/geo/), including GSE5008**1**  Additional file 1: Supplemental tables
Genes (10): RAET1E, TNFAIP2, EMP3, KIR2DL3, HDC, IL26, RPS7, EMP1, CDC5L, CD4

Column: 12935_2023_3149_MOESM1_ESM.xlsx-Table_S9-Unnamed_29
Caption: 535 LUAD tumorous tissues. External validation datasets were obtained from GEO database (https://www.ncbi.nlm.nih.gov/geo/), including GSE5008**1**  Additional file 1: Supplemental tables
Genes (10): LAIR2, HEY1, UBD, FGF18, NME8, F12, CD300LF, SIGLEC7, KIR3DL1, RPS9

Column: 12935_2023_3149_MOESM1_ESM.xlsx-Table_S9-Unnamed_30
Caption: 535 LUAD tumorous tissues. External validation datasets were obtained from GEO database (https://www.ncbi.nlm.nih.gov/geo/), including GSE5008**1**  Additional file 1: Supplemental tables
Genes (9): ABTB1, HOXA1, ACTR3, FURIN, DBNL, FRMD4A, FUT5, SIGLEC9, KIR3DL2

Column: 12935_2023_3149_MOESM1_ESM.xlsx-Table_S9-Unnamed_31
Caption: 535 LUAD tumorous tissues. External validation datasets were obtained from GEO database (https://www.ncbi.nlm.nih.gov/geo/), including GSE5008**1**  Additional file 1: Supplemental tables
Genes (9): KLHL21, CRYBB1, NCR1, GAB3, TYRO3, HS2ST1, FZR1, CCL13, RAB1A

Column: 12935_2023_3149_MOESM1_ESM.xlsx-Table_S9-Unnamed_32
Caption: 535 LUAD tumorous tissues. External validation datasets were obtained from GEO database (https://www.ncbi.nlm.nih.gov/geo/), including GSE5008**1**  Additional file 1: Supplemental tables
Genes (7): FOSL1, GATM, CHST12, PHRF1, SLA, HS3ST1, HRH1

Column: 12935_2023_3149_MOESM1_ESM.xlsx-Table_S9-Unnamed_33
Caption: 535 LUAD tumorous tissues. External validation datasets were obtained from GEO database (https://www.ncbi.nlm.nih.gov/geo/), including GSE5008**1**  Additional file 1: Supplemental tables
Genes (7): GFPT2, CLIC3, BCL11B, TSLP, IGFBP5, HLA-DQA2, WNT5B

Column: 12935_2023_3149_MOESM1_ESM.xlsx-Table_S9-Unnamed_34
Caption: 535 LUAD tumorous tissues. External validation datasets were obtained from GEO database (https://www.ncbi.nlm.nih.gov/geo/), including GSE5008**1**  Additional file 1: Supplemental tables
Genes (6): IVNS1ABP, KANK2, GPR25, SIGLEC5, SLC7A7, CDH3

Column: 12935_2023_3149_MOESM1_ESM.xlsx-Table_S9-Unnamed_35
Caption: 535 LUAD tumorous tissues. External validation datasets were obtained from GEO database (https://www.ncbi.nlm.nih.gov/geo/), including GSE5008**1**  Additional file 1: Supplemental tables
Genes (6): LDB3, MYL6B, GREM2, KIR2DL2, SPP1, SLAMF9

Column: 12935_2023_3149_MOESM1_ESM.xlsx-Table_S10-Unnamed_2
Caption: 535 LUAD tumorous tissues. External validation datasets were obtained from GEO database (https://www.ncbi.nlm.nih.gov/geo/), including GSE5008**1**  Additional file 1: Supplemental tables
Genes (13): CXCL10, PRF1, CD2, CCL16, B2M, VSIR, CD40, DDX4, GPR146, IDO1, CCL5, BTLA, HLA-E

Column: 12935_2023_3149_MOESM1_ESM.xlsx-Table_S10-Unnamed_3
Caption: 535 LUAD tumorous tissues. External validation datasets were obtained from GEO database (https://www.ncbi.nlm.nih.gov/geo/), including GSE5008**1**  Additional file 1: Supplemental tables
Genes (12): HLA-A, GZMA, CD58, IFIT1, LAG3, CD19, PLAT, CD274, CD226, SELP, TPO, VSIR

Column: 12935_2023_3149_MOESM1_ESM.xlsx-Table_S10-Unnamed_4
Caption: 535 LUAD tumorous tissues. External validation datasets were obtained from GEO database (https://www.ncbi.nlm.nih.gov/geo/), including GSE5008**1**  Additional file 1: Supplemental tables
Genes (12): CD27, IFIT2, TGFBR2, CD70, LGALS9, CTLA4, HLA-C, CD8B, AHR, CCND1, TAP1, CD160

Column: 12935_2023_3149_MOESM1_ESM.xlsx-Table_S10-Unnamed_5
Caption: 535 LUAD tumorous tissues. External validation datasets were obtained from GEO database (https://www.ncbi.nlm.nih.gov/geo/), including GSE5008**1**  Additional file 1: Supplemental tables
Genes (9): CD244, LGMN, ICOSLG, CD28, PDCD1LG2, IFIT3, TNFRSF9, CXCL2, CXCL10

Column: 12935_2023_3149_MOESM1_ESM.xlsx-Table_S10-Unnamed_6
Caption: 535 LUAD tumorous tissues. External validation datasets were obtained from GEO database (https://www.ncbi.nlm.nih.gov/geo/), including GSE5008**1**  Additional file 1: Supplemental tables
Genes (10): HLA-DQB1, NECTIN3, CCL14, CD40LG, IRF7, SLAMF1, CD274, ICOS, PLAUR, CXCL13

Column: 12935_2023_3149_MOESM1_ESM.xlsx-Table_S10-Unnamed_7
Caption: 535 LUAD tumorous tissues. External validation datasets were obtained from GEO database (https://www.ncbi.nlm.nih.gov/geo/), including GSE5008**1**  Additional file 1: Supplemental tables
Genes (9): TNFSF14, HLA-DQB2, AIM2, CXCL9, ICOS, CTLA4, CD80, ISG20, TGFBR3

Column: 12935_2023_3149_MOESM1_ESM.xlsx-Table_S10-Unnamed_8
Caption: 535 LUAD tumorous tissues. External validation datasets were obtained from GEO database (https://www.ncbi.nlm.nih.gov/geo/), including GSE5008**1**  Additional file 1: Supplemental tables
Genes (9): MMP7, HLA-DQA2, HAVCR2, MX1, PDCD1LG2, TNFSF15, SLAMF1, IL11RA, GNLY

Column: 12935_2023_3149_MOESM1_ESM.xlsx-Table_S10-Unnamed_9
Caption: 535 LUAD tumorous tissues. External validation datasets were obtained from GEO database (https://www.ncbi.nlm.nih.gov/geo/), including GSE5008**1**  Additional file 1: Supplemental tables
Genes (9): GZMB, MX2, CCL11, ICAM1, TNFSF18, TIGIT, TNFRSF18, HLA-DQA1, LAG3

Column: 12935_2023_3149_MOESM1_ESM.xlsx-Table_S10-Unnamed_10
Caption: 535 LUAD tumorous tissues. External validation datasets were obtained from GEO database (https://www.ncbi.nlm.nih.gov/geo/), including GSE5008**1**  Additional file 1: Supplemental tables
Genes (9): HLA-A, CD70, TNFSF4, LAIR1, MX2, IL4I1, TNFRSF25, RSAD2, IFNG

Column: 12935_2023_3149_MOESM1_ESM.xlsx-Table_S10-Unnamed_11
Caption: 535 LUAD tumorous tissues. External validation datasets were obtained from GEO database (https://www.ncbi.nlm.nih.gov/geo/), including GSE5008**1**  Additional file 1: Supplemental tables
Genes (9): TNFRSF4, HLA-DMA, IL12A, CXCL9, IL33, TNFSF8, TNFSF10, TNFSF9, TIGIT

Column: 12935_2023_3149_MOESM1_ESM.xlsx-Table_S10-Unnamed_12
Caption: 535 LUAD tumorous tissues. External validation datasets were obtained from GEO database (https://www.ncbi.nlm.nih.gov/geo/), including GSE5008**1**  Additional file 1: Supplemental tables
Genes (7): CXCL12, ANXA1, TNFSF9, HLA-DOB, IL12B, TNFRSF8, ICOSLG

Column: 12935_2023_3149_MOESM1_ESM.xlsx-Table_S10-Unnamed_13
Caption: 535 LUAD tumorous tissues. External validation datasets were obtained from GEO database (https://www.ncbi.nlm.nih.gov/geo/), including GSE5008**1**  Additional file 1: Supplemental tables
Genes (6): TNFRSF9, CXCL10, IRF1, TLR2, KIR3DL1, HLA-DRB1

Column: 12935_2023_3149_MOESM1_ESM.xlsx-Table_S10-Unnamed_14
Caption: 535 LUAD tumorous tissues. External validation datasets were obtained from GEO database (https://www.ncbi.nlm.nih.gov/geo/), including GSE5008**1**  Additional file 1: Supplemental tables
Genes (6): PLA2G2D, TNFSF14, BMPER, PRF1, CD86, HFE

Column: 12935_2023_3149_MOESM1_ESM.xlsx-Table_S10-Unnamed_15
Caption: 535 LUAD tumorous tissues. External validation datasets were obtained from GEO database (https://www.ncbi.nlm.nih.gov/geo/), including GSE5008**1**  Additional file 1: Supplemental tables
Genes (5): PDCD1, BMP8A, ITGA2, STAT1, HLA-B

Column: 12935_2023_3149_MOESM1_ESM.xlsx-Table_S10-Unnamed_16
Caption: 535 LUAD tumorous tissues. External validation datasets were obtained from GEO database (https://www.ncbi.nlm.nih.gov/geo/), including GSE5008**1**  Additional file 1: Supplemental tables
Genes (5): TBX21, HLA-DRB5, MX1, LAIR1, CXCL11
